Gene lists read by software from the paper's tables and supplementary files (Rummagene). Names were converted to human gene symbols, whatever the organism studied; row order is not kept.

Genes (13): CALCA, CCL2, CCL5, IL10, IL13, IL17A, IL2, IL3, IL4, IL5, IL6, IL9, VEGFA
Column: 41598_2018_Article_30881.nxml--Cytokine
Caption: 7 cytokines were significantly different in the serum of the GLE group, including IFN-γ, IL-**4**  The changes of serum cytokine concentration in mice after GLE treatment (x ± s, n = 3)GM-CSFIFN-γIL-1aIL-1bIL-2IL-3IL-4IL-5IL-6IL-9IL-10IL-12IL-13IL-17KCMCP-1M-CSFRANTESTNFaVEGF

Paper: PMC6107651
